Paper: PMC2248750
Gene lists read by software from the paper's tables and supplementary files (Rummagene). Names were converted to human gene symbols, whatever the organism studied; row order is not kept.

Column: gkm945.nxml--With_CHX
Caption: of the top 100 genes regulated in the absence or presence of CHX in **Table 1**  Top hundred genes regulated by E2 in the presence or absence of cycloheximideSymbolKRT13LOC283551FLJ10847CYP26B1SGK3FLJ30058SLC26A2MYBL1RETC8orf46RBP7RBM24TMEM64CA12XBP1KCNK6DEPDC6IL17RBOACT1CDH26CALCRCELSR2KRT4PAPSS2DSCAMCARD10TPD52L1CXCL12LRIG1RLN2ANKHC14orf139C22orf19RP13-360B22.2PXKTUBA3MYBC2orf23UGT2B15STC2P4HA2FLJ33718SMOXGPSM1GREB1ITGA2FKBP4PKIBRAB27BKIAA1324PCP4UGCGRHODANXA9WFS1SLC29A1SOX9PLEKHH1SH2BP1WISP2SLC9A3R1RERGIGFBP4CD33L3RNF150TGM2SOX2SCARB1ABHD2BLVRBIDH1SYNE2SYTL5COL18A1ISG20SYTL4SEPT9CCND1SLC35E2SLC25A24MYO1BFER1L3ADAMTS19ARHGAP26KLF4TPBGHIPK2NPY1REFEMP1C6orf141TSTMCM6GLATHRAP4RBBP8FLJ20366LAPTM4ASFXN2PGRBRP44L
Genes (90): CDH2, FEN1, CEP55, AGR3, CENPK, MYBL1, UBE2T, XBP1, DEPTOR, BRIP1, UGT2B15, DTL, CDC6, CDKN3, NDC80, PCNA, RAD51, RRM2, SGK3, GMNN, CDT1, MAD2L1, TTK, FANCD2, RLN2, MCM10, E2F8, TOP2A, H4C3, CENPI, PRIM1, ATAD2, TK1, CXCL12, TYMS, NUF2, RAB31, HEY2, MCM2, GREB1, SPC25, CENPU, IL17RB, MCM6, MELK, RAD51AP1, UBE2C, CDCA5, EGR3, HELLS, SFXN2, CDH26, BRCA2, DSCC1, RNASEH2A, BRCA1, FHL1, CHEK1, MYBL2, PLAC1, KLK11, ASF1B, E2F7, DHFR, UHRF1, PLK4, DUT, KIF11, EXO1, MGP, CDC45, TMPRSS3, KIF23, PKIB, CCDC88A, SYTL4, ZNF367, PCLAF, GINS2, ANLN, CYP26B1, PRC1, RERG, PBK, RET, CCNE2, POLE2, AREG, GLA, PCP4

Column: gkm945.nxml--Unnamed_7
Genes (95): RLN2, MBOAT1, KCNK6, PCP4, THOC5, PXK, MYB, MCM6, CXCL12, ISG20, ABHD2, STC2, SYNE2, CA12, SYTL4, MYBL1, SEPTIN9, EFEMP1, SMOX, PLEKHH1, FKBP4, IL17RB, TST, SFXN2, P4HA2, RERG, KRT4, UGT2B15, WFS1, RET, CDH26, DSCAM, RAB27B, SLC26A2, TMEM64, SLC25A24, ELAPOR1, RHOD, SOX9, RBBP8, CALCR, ADAMTS19, TGM2, SLC35E2B, XBP1, GLA, C6orf141, RNF150, VXN, CCND1, PKIB, TPD52L1, ANKH, ARHGAP26, GREB1, PAPSS2, ANXA9, PGR, BLVRB, MED24, RBP7, TPBG, CYP26B1, UGCG, KRT13, NPY1R, COL18A1, RBM24, SOX2, SIGLEC15, IDH1, REEP1, IGFBP4, SLC29A1, DEPTOR, SYNE3, CCN5, CARD10, NHERF1, SCARB1, MYOF, GPSM1, TMEM164, LRIG1, MYO1B, MPC1, SYTL5, TUBA1A, HIPK2, LAPTM4A, CELSR2, ITGA2, KLF4, SGK3, CTR9
